Source: Rummagene, which extracts columns of genes from supplementary tables. Genes are given as human symbols even where the study used another organism, and not in the table's order.

Genes (5): CD19, CD22, ERBB2, TACSTD2, TNFRSF17
Column: pharmaceutics-15-01761.pdf-1-Target

Paper: PMC10304217
